Source: Rummagene, which extracts columns of genes from supplementary tables. Genes are given as human symbols even where the study used another organism, and not in the table's order.

Genes (16): COL4A5, PAX2, UMOD, SLC3A1, PKD1, ACTN4, TBC1D8B, DHRS9, LAMA5, GREB1L, COL4A3, SPRY2, SOX17, ANLN, MUC1, FN1
Column: 12882_2025_Article_4553.nxml-Table_1-Gene

Paper: PMC12587608
